Source: Rummagene, which extracts columns of genes from supplementary tables. Genes are given as human symbols even where the study used another organism, and not in the table's order.

Genes (6): CHN2 ZDHHC3 REDIC1 ZFAT TOM1 CHL1
Column: 13195_2018_410_MOESM2_ESM.xlsx-Sheet1-Unnamed_8
Caption: In follow-up, two ptau/Aβ4**2**  Additional annotations for rQTL and G×G SNPs. Contains additional annotations for the rQTL in Table 2 and G×G SNPs in Table 3 in the main text. (XLSX 12 kb)

Paper: PMC6114488
